Source: Rummagene, which extracts columns of genes from supplementary tables. Genes are given as human symbols even where the study used another organism, and not in the table's order.

Genes (7): PSMC2 YWHAQ VCP PSMA7 HSPB1 MAP3K14 YWHAH
Column: 41598_2025_Article_744.nxml-Table_9-Function

Genes (5): SHFL RSAD2 ISG20 ISG15 ACTB
Column: 41598_2025_744_MOESM1_ESM.pdf-5-Gene

Paper: PMC12085588
